Paper: PMC11491706
Source: Rummagene, which extracts columns of genes from supplementary tables. Genes are given as human symbols even where the study used another organism, and not in the table's order.

Column: main.nxml-Table_2-Gen
Genes (5): GAPDH, RHOA, RND1, RND3, RND2
